Paper: PMC9239972
Source: Rummagene, which extracts columns of genes from supplementary tables. Genes are given as human symbols even where the study used another organism, and not in the table's order.

Column: 10549_2022_Article_6596.nxml--Gene
Caption: blocks, preparation of the tumor tissue, and DNA extraction are described in detail elsewhere [**2**]  Allele frequencies and associated genetic informationWildtypeABCB1 aABCC2ABCG2CYP1A1 aCYP1B1CYP3A aCYP3A4CYP3A5 aGSTP1SLCO1B1SLCO1B3ARHGEF10EPHA4EPHA5EPHA6EPHA8ERCC1ERCC2FGD4TRPV1
Genes (16): ABCC2, ABCG2, ARHGEF10, CYP1B1, CYP3A4, EPHA4, EPHA5, EPHA6, EPHA8, ERCC1, ERCC2, FGD4, GSTP1, SLCO1B1, SLCO1B3, TRPV1
